Paper: PMC12634546
Source: Rummagene, which extracts columns of genes from supplementary tables. Genes are given as human symbols even where the study used another organism, and not in the table's order.

Column: fnins-19-1686571.nxml-TABLE_1-Protein
Genes (8): ATXN2, SFPQ, SNCA, TIA1, FUS, MAPT, UBQLN2, PRNP
